Paper: PMC11332308
Gene lists read by software from the paper's tables and supplementary files (Rummagene). Names were converted to human gene symbols, whatever the organism studied; row order is not kept.

Column: nef-2024-0148-0008-538037.nxml-Table_2-Identified_gene_in_solved_family
Genes (16): COL4A4, SDCCAG8, PKD2, SLC7A9, TMEM67, NPHP1, EYS, PKD1, EYA1, ATP6V0A4, DNAJB11, SALL1, NPHP4, PKHD1, SLC4A1, CEP290

Column: Supplementary_material-Suppl.1-s1.pdf-0-Unnamed_0
Genes (20): ALMS1, AGT, ALDOB, ACTG2, ALG1, COQ8A, ADAMTS13, AGK, ADCY10, ALG9, AGTR1, ALG5, ACE, AGXT, ADAMTS9, ALG8, ACTN4, ACTA2, AHI1, ALG6

Column: Supplementary_material-Suppl.1-s1.pdf-1-ALPL
Genes (48): BBS7, BBS2, BNC2, ARL13B, ANOS1, ARMC9, BBS9, BBIP1, AP2S1, ANKFY1, B9D1, C3, ATP7B, ATP6V1B1, BBS4, AVIL, ARHGDIA, ARL3, ATXN10, ATP1A1, C2CD3, APRT, AQP2, AVPR2, BICC1, AMN, BCS1L, CPLANE1, BBS1, ARSA, APOE, BBS12, BSND, ARHGAP24, APOL1, ANKS3, BBS5, B2M, BBS10, ATP6V0A4, ANKS6, APOA1, B9D2, ARL6, ANLN, AVP, BMP4, BMPR2

Column: Supplementary_material-Suppl.1-s1.pdf-2-CA2
Genes (49): CFHR1, CD2AP, CD151, COQ2, CDC73, CHD7, CDKN1C, ODAD1, ZNG1A, CLCNKB, COL4A4, CCDC28B, CACNA1S, CHRM3, CASR, CACNA1H, CFB, CLCNKA, CLDN10, CC2D2A, CEP83, CLDN16, CEP41, COQ4, CBY1, CFHR2, CEP120, CEP164, CFHR4, CFH, COL4A1, CFI, CHRNA3, CEP104, CFHR5, CLCN2, CEP290, CNNM2, CD46, CDK20, CHD1L, CEP55, CLCN5, CFHR3, COL4A3, CLDN19, COL4A5, CACNA1D, CENPF

Column: Supplementary_material-Suppl.1-s1.pdf-3-COQ6
Genes (49): EGF, DMP1, CTNS, DHCR7, ELP1, CYP17A1, DYNC2H1, DOCK4, CSPP1, COQ8B, CRB2, CYP24A1, DZIP1L, DNAJB11, DICER1, EYA1, EMP2, DLC1, COQ7, DDX59, E2F3, CYP2R1, DAAM2, CUL3, COX10, DGAT1, EVC2, CYP11B2, CYP11B1, DYNC2LI1, DSTYK, DGKE, CPLANE1, ERCC6, DCDC2, EVC, EXOC8, EPCAM, EVX1, ENPP1, CUBN, CYP3A4, ERCC8, EHHADH, DST, COQ9, DACT1, CPT2, CYP27B1

Column: Supplementary_material-Suppl.1-s1.pdf-4-FAH
Genes (49): GLIS3, FOXC2, FLCN, GNA11, GNAS, GRIP1, GDF6, GSN, FAM20A, GPC3, GREB1L, GATM, FBXL4, FAM149B1, FREM2, FGA, GLA, GLIS2, CCNQ, FGF8, GATA3, FGF20, FN1, FXYD2, FAHD2A, GLI3, GFRA1, RETREG1, GPC5, FGFR1, GANAB, GUCY2C, FGF23, GON7, G6PC1, GDNF, FRAS1, GALT, GRHPR, GAPVD1, FAN1, GALNT3, FAT1, FREM1, FOXF1, FOXI1, GREM1, FH, FAM20C

Column: Supplementary_material-Suppl.1-s1.pdf-5-HAAO
Genes (49): HOGA1, KIAA0586, KCNJ5, INVS, KCNJ10, KATNIP, IFT27, IQCB1, IFT43, HPSE2, KIAA0753, IFT172, KIF3B, IFT74, JAG1, HOXA13, KCNJ1, KCTD1, IFT81, HNF1B, HOXA10, INPP5E, HOXD13, HNF4A, HYLS1, IFT122, IL1RAP, ISL1, ITSN1, KANK1, HSD11B2, KIF14, ITGB4, ITGA8, INTU, ITGA3, IFT80, IFT57, ITSN2, HRAS, CILK1, KANK4, HPRT1, IFT52, IFT140, KANK2, KCTD3, HSPA6, INF2

Column: Supplementary_material-Suppl.1-s1.pdf-6-KIF7
Genes (49): LRP10, MAP7D3, LAMB2, LRP4, MOCOS, MAFB, MKS1, NOS1AP, NGF, MET, NCAPG2, KYNU, MYO5B, LMX1B, LRIG2, MTX2, LYZ, LRP2, NOTCH2, MYH11, MAGI2, NAALADL2, LAGE3, LCAT, MYH9, MMACHC, MAPKBP1, NEK1, LMOD1, KL, MKKS, KLHL3, MTR, NEU1, KRAS, LAMA5, LHX1, MYLK, NEUROG3, NEK8, MUC1, MAGED2, KIRREL1, LMNA, MTRR, MYO1E, LPP, LRP5, LZTFL1

Column: Supplementary_material-Suppl.1-s1.pdf-7-NPHP1
Genes (48): PRDX1, NR3C2, NUP205, PDE6D, PKD2, NUP93, OSGEP, PCBD1, NPNT, PAX8, PODXL, NUP133, PSAP, PRKCSH, PKD1, PMM2, NPHS2, POC1B, PDSS1, NPHS1, PYGM, OCRL, PTEN, RBM8A, RET, RICTOR, RMND1, NPHP3, PAX2, NR3C1, PIBF1, NPHP4, OFD1, PBX1, NUP107, PCM1, NUP160, RERE, PKHD1, PDSS2, NUP85, PRDM12, PTH1R, PTPRO, PHEX, REN, PLCE1, NRAS

Column: Supplementary_material-Suppl.1-s1.pdf-8-ROBO1
Genes (49): SLC34A1, SLC7A7, SIX2, SLC41A1, SLC26A3, SLC2A2, SCNN1G, SLC5A2, RRAGD, SEC61B, SLC12A1, SARS2, SALL1, SLC37A4, SLC7A9, SIX5, SDHB, RPGRIP1, SLC22A12, SCN4A, SCN11A, SLC9A3, SLC34A3, SLC16A12, SIX1, SDCCAG8, SLC12A3, SLC19A2, SLC4A1, SLC2A9, SCNN1B, SEC63, SLC6A19, SLC3A1, RRM2B, SLC36A2, SCARB2, NHERF1, SLC6A20, SGPL1, SLC26A1, SEC61A1, SLC4A4, SCLT1, SALL4, SKAP2, RPGRIP1L, SCNN1A, ROBO2

Column: Supplementary_material-Suppl.1-s1.pdf-9-SLIT2
Genes (49): STRA6, SLIT3, TSC1, DYNLT2B, UMOD, TRIM32, SOX17, TMEM138, TBX6, TOGARAM1, TNS2, SYNPO, TRPC6, TMEM237, TMEM67, TMEM260, TSC2, SPTLC2, TMEM72, IFT54, TCTN3, TTC21B, TP63, TBC1D8B, TTC8, TBC1D1, TRIM8, TPRKB, SPINT2, STX16, TBX18, SPTLC1, THBD, SMARCAL1, TRPM6, SLC38A12, TXNDC15, TCTN2, TRPM7, TCTN1, TP53RK, UPK3A, TMEM231, TMEM107, TSHZ3, TMEM216, TRAP1, TNXB, STRADA

Column: Supplementary_material-Suppl.1-s1.pdf-10-UQCC2
Genes (25): ZMPSTE24, VPS33B, XPO5, VIPAS39, VDR, ZEB2, WNK1, WNT9B, WDR19, YRDC, ZIC3, ZNF423, XPNPEP3, WNK4, DYNC2I2, WDPCP, WT1, WDR72, XDH, VHL, WDR73, DYNC2I1, WDR35, ZNF365, WNT4
